Paper: PMC3685576
Source: Rummagene, which extracts columns of genes from supplementary tables. Genes are given as human symbols even where the study used another organism, and not in the table's order.

Column: v1.xml-Table_1-Gene_name
Genes (101): OGA, LCAT, CLEC3B, ITIH4, ITIH3, HPX, C3, ORM2, LBP, APOH, LTBP2, PON1, TF, C5, APOC1, APOA2, APOA1, KLKB1, APOA4, SIGLEC5, AGT, F5, HPR, SERPINF1, CLU, SAA4, PAFAH1B1, CETP, LGALS7, HP, CD5, HBB, CSF1, FGG, LUM, APOB, APOA5, ACTA2, ITIH1, C4B, LPA, SERPINA4, NOTCH1, TTR, PON3, ALB, F2, PLTP, C1S, APOF, APCS, FGB, LPL, APOM, TFPI, SERPIND1, GAS6, RBP4, CRP, C2, FGA, APOD, PCYOX1, SERPING1, A1BG, CFH, VTN, KNG1, H2AC11, F8, APOC4, ITIH2, PLA2G7, APOC3, APOL1, C9, AMBP, IGFBP1, C4A, SERPINF2, SERPINA1, HLA-A, HRG, SERPINC1, SH2D1A, ORM1, APOC2, C1QA, PSG1, CP, GPX1, SERPINA3, AHSG, C1R, A2M, CFB, IDH3A, APOE, PPBP, PLG, C4BPA
